Paper: PMC3737373
Gene lists read by software from the paper's tables and supplementary files (Rummagene). Names were converted to human gene symbols, whatever the organism studied; row order is not kept.

Column: pone.0070422.pdf-0-GENE
Genes (10): BAX CAPN7 DFFB GAB1 MAP1B MYOT PAK2 PDCD7 RAP2A TRAF6

Column: pone.0070422.s002.doc-0-Symbol
Caption: MIAME guidelines. The significantly de-regulated genes in response to Tiam1 silencing are listed in **Table S1**  Deregulated genes in Tiam1 silenced Y79 cells. List of genes shortlisted and used for Hierarchial clustering and further pathway and gene ontology analysis.(DOC)  Click here for additional data file
Genes (93): ABCD1 ANKRD52 ATN1 ATP2B4 ATP6V0E1 BAG3 BAX BCL2L12 CAPN7 CCM2 CCNA2 CCNC CD2AP CDC40 CDC42BPG CDH15 CEACAM3 CELSR3 CHAD CKS2 CLDN6 COL7A1 CREB1 CRTC1 CTBP2 CYP17A1 DENND2B DFFB E2F2 E2F3 FGF16 FKBP15 FOSL1 FZD6 GAB1 GNAI2 GPER1 GPR75 GTPBP3 IFI6 INSR LAG3 MAD1L1 MAP1B MAP2K4 MAP3K4 MMP27 MMP28 MMP9 MTHFD2 MUC1 MYLK2 MYOT NBL1 PAK2 PCDH20 PCDHGB6 PDAP1 PDCD7 PDE4C PMP22 PRPH PSAT1 PTK2 PTPA PURA RAB14 RAB3D RAB40B RAB8B RABL3 RAD21 RAD9B RAP2A RASGRP2 RASGRP3 RCAN1 RHOT2 RICTOR RND2 SMNDC1 ST7 TFPI2 TIAM1 TMED7 TNFRSF14 TNFSF8 TPRG1L TRAF3 TRAF6 TTLL6 TUBD1 WNT1
